Source: Rummagene, which extracts columns of genes from supplementary tables. Genes are given as human symbols even where the study used another organism, and not in the table's order.

Genes (299): ACP5, ADCYAP1, AFAP1L2, ALG13, ALOX5AP, AREG, ARID5A, ARL4A, ATF3, ATP1B3, B3GNT7, B4GALT5, BAG3, BCAS2, BCL2A1, BHLHE40, BIRC3, BTG1, BTG2, C3, CACYBP, CAPG, CCL20, CCL3, CCL4, CCL5, CCR7, CD27, CD28, CD40, CD44, CD5, CD52, CD6, CD63, CD7, CD70, CD82, CD99, CDC37, CDKN2C, CEMIP2, CLDND1, CLEC2B, CREM, CRIP1, CRTAM, CSF1, CTSC, CTSD, CTSG, CTSW, CTTNBP2, CXCL1, CXCL13, CXCR4, DDX3X, DDX3Y, DDX5, DNAJA1, DNAJA4, DNAJB1, DNAJB4, DOK2, DUSP1, DUSP2, DUSP4, DYNLL1, EEF1A1, EEF2, EGR1, EIF1AX, EIF1AY, EIF2AK3, EIF2S3, EIF4A3, ELL2, EMD, ENC1, ENTPD1, EZR, FAM177A1, FAM3C, FBP1, FKBP4, FN1, FOS, FOSB, FTH1, FTL, GADD45B, GALC, GAPDH, GATA2, GEM, GLA, GNLY, GPR183, GPR65, GPX1, GZMA, GZMB, GZMK, H3-3B, H4C3, HAVCR2, HDC, HES4, HLA-DQA1, HLA-DQA2, HLA-DQB1, HLA-DRA, HLA-DRB5, HMOX1, HOPX, HSP90AA1, HSPA1A, HSPA1B, HSPA6, HSPA8, HSPB1, HSPD1, HSPE1, HSPH1, ID2, ID3, IDS, IER2, IER5, IFI6, IFITM2, IFNG, IGLL5, IL17RB, IL23A, IL2RA, IL2RB, IL32, IL7R, IL9R, INSIG1, IRAK2, ITGB1, JOSD1, JUN, JUNB, KDM5D, KDM6B, KIR2DL4, KLF2, KLF6, KLRD1, KLRF1, KRT86, LAIR2, LAYN, LDHA, LDLRAD4, LEPROTL1, LGALS1, LGALS3, LHPP, LIF, LITAF, LMNA, LRRC28, LRRN3, LTB, LY6E, LY9, LYZ, MAFF, MAP2K3, MAP3K8, MARCKSL1, MARCO, MATK, MBNL2, MCL1, MGAT4A, MID1, MIF, MOXD1, MRPL18, MT-ND3, MT1E, MT1F, MT1G, MT1X, MT2A, MTSS1, MYADM, NAF1, NBEAL1, NCOR2, NFATC1, NFATC2, NFKB2, NFKBID, NFKBIZ, NKG7, NR3C1, NR4A1, NR4A2, NR4A3, NSMCE1, ODC1, OLR1, PABPC1, PABPC4, PASK, PDCD4, PER1, PFKFB3, PGAM1, PHLDA1, PIK3R1, PIM3, PKIB, PLPP1, PMAIP1, PPDPF, PPP1R15A, PRDX6, PRKX, PRRG4, PTP4A3, PTTG1, RAB11FIP1, RARA, RASSF5, RBBP8, RBPJ, REL, RGCC, RGS1, RGS16, RGS2, RHOB, RNASE1, RNF145, RNF19A, RPS26, RPS4X, RPS4Y1, S100A4, SARAF, SAT1, SELENOK, SELL, SERPINH1, SGK1, SH3BGRL3, SIRPG, SIT1, SKIL, SLAMF7, SLC25A3, SLC2A3, SLC7A5, SMDT1, SOCS1, SOX4, SPCS1, SYAP1, TAGLN2, TC2N, TENT5C, TGFBI, THAP2, THBS1, TINAGL1, TIPARP, TNF, TNFAIP3, TNFRSF11A, TNFRSF18, TNFRSF4, TNFRSF9, TNFSF14, TPI1, TSC22D1, TUBA1A, TUBA4A, TUBB2A, UCP2, USP36, UTY, VPREB3, VPS37B, WDR74, WIPF2, XCL2, YPEL5, ZFAND2A, ZFP36, ZFP36L2, ZFY, ZNF331
Column: 13293_2024_598_MOESM9_ESM.xlsx-S3_immune_celltype_sex_DEGs-gene

Genes (1671): ABHD3, ABLIM1, ACAA2, ACAT2, ACOT7, ACP1, ACP5, ACTB, ACTG1, ACTL6A, ACYP1, ADAM19, ADAM8, ADGRE5, ADGRG1, AFAP1L2, AHI1, AHNAK, AHR, AHSA1, AIF1, AK2, AKAP5, AKIP1, AKIRIN1, AKIRIN2, AKNA, AKR7A2, ALKBH7, ALOX5AP, AMD1, ANAPC11, ANAPC15, ANAPC16, ANKRD37, ANLN, ANP32B, ANP32E, ANTKMT, ANXA1, ANXA11, ANXA2, ANXA5, ANXA6, ANXA7, AOAH, AP1M1, AP2S1, AP3S1, APLP2, APMAP, APOBEC3C, ARAP2, AREG, ARHGAP11A, ARHGAP11B, ARHGAP25, ARID4B, ARID5A, ARL3, ARL4A, ARL6IP1, ARL6IP4, ARL6IP5, ARL6IP6, ARPC1B, ARPC2, ARPC5, ARPC5L, ASF1B, ASPM, ASXL2, ATAD2, ATAD5, ATF3, ATM, ATP1A1, ATP1B3, ATP2B1, ATP5F1C, ATP5IF1, ATP5MC1, ATP5MC2, ATP5MC3, ATP5MF, ATP5MG, ATP5PD, ATP5PF, ATP6V0C, ATP8B4, ATRX, AURKA, AURKB, B3GNT2, B4GALT1, BAG3, BANF1, BANP, BARD1, BATF, BATF2, BAX, BAZ1B, BBLN, BCAS2, BCAS4, BCAT1, BCL11B, BCL2, BCL2L11, BCL2L12, BCL3, BEX3, BHLHE40, BICDL1, BIN2, BIRC3, BIRC5, BLM, BLOC1S1, BLVRA, BLVRB, BOLA3, BPGM, BRCA1, BRCA2, BST2, BTF3, BTG1, BTG2, BTG3, BUB1, BUB1B, BUB3, C12orf57, C12orf75, C1orf35, C3orf38, CACYBP, CALM2, CALM3, CAMK1, CAPG, CARD16, CARHSP1, CARS1, CASP1, CASP8AP2, CAST, CAV1, CBLB, CBR3, CBX1, CBX3, CBX5, CCDC141, CCDC167, CCDC18, CCDC34, CCDC6, CCL3, CCL3L3, CCL4, CCL4L2, CCL5, CCNA2, CCNB1, CCNB2, CCND2, CCND3, CCNDBP1, CCNH, CCNI, CCR7, CCT4, CCT8, CD151, CD2, CD200R1, CD247, CD27, CD28, CD2BP2, CD320, CD38, CD3D, CD3E, CD3G, CD44, CD48, CD5, CD52, CD55, CD59, CD6, CD63, CD69, CD7, CD70, CD74, CD81, CD82, CD83, CD84, CD8A, CD8B, CDC20, CDC25B, CDC42EP3, CDC42SE1, CDC42SE2, CDC45, CDC6, CDCA2, CDCA3, CDCA4, CDCA5, CDCA7, CDCA8, CDK1, CDK16, CDK17, CDK2, CDK2AP2, CDK4, CDK6, CDKN1A, CDKN2A, CDKN2C, CDKN2D, CDKN3, CDT1, CEMIP2, CENPA, CENPE, CENPF, CENPH, CENPK, CENPL, CENPM, CENPN, CENPP, CENPU, CENPW, CEP152, CEP55, CEP57, CFL1, CFLAR, CGAS, CHAF1A, CHCHD2, CHCHD3, CHD1, CHEK1, CHI3L2, CHMP1B, CHMP5, CHORDC1, CHST11, CHST12, CIAO2A, CIMAP1B, CIP2A, CIRBP, CISD2, CITED2, CKAP2, CKAP2L, CKAP5, CKLF, CKS1B, CKS2, CLDND1, CLEC2B, CLEC2D, CLIC1, CLIC3, CLK1, CLN6, CLSPN, CLTA, CMC1, CMC2, CMTM6, CMTM7, CNIH1, CNN2, CNOT6L, CNPY3, CNTRL, COMMD1, COMMD4, COMMD7, COPS3, COPZ1, CORO1A, CORO1B, COTL1, COX17, COX5A, COX6A1, COX6B1, COX6C, COX8A, COXFA4, CPNE7, CREBZF, CREM, CRIP1, CRTAM, CSF1, CSNK1G3, CSNK2B, CSRNP1, CSRP1, CST7, CSTB, CTLA4, CTNNAL1, CTNNB1, CTSB, CTSC, CTSD, CTSW, CUTA, CXCL13, CXCR3, CXCR4, CXCR6, CYB5B, CYC1, CYLD, CYSTM1, CYTH1, DARS1, DAZAP1, DBI, DBN1, DCK, DCPS, DCTN3, DCTPP1, DCXR, DDB2, DDIT3, DDIT4, DDX11, DDX21, DDX24, DDX39A, DDX3X, DDX5, DDX6, DEDD2, DEK, DENND2D, DENND4A, DEPDC1B, DGKZ, DGUOK, DHFR, DHRS4L2, DIAPH3, DLGAP5, DLX2, DNAJA1, DNAJA4, DNAJB1, DNAJB11, DNAJB14, DNAJB4, DNAJB9, DNAJC15, DNAJC4, DNAJC8, DNAJC9, DNM2, DNMT1, DNPH1, DOCK8, DOK2, DPM2, DRAP1, DSN1, DSTN, DTHD1, DTL, DTYMK, DUSP1, DUSP10, DUSP11, DUSP16, DUSP2, DUSP21, DUSP22, DUSP23, DUSP4, DUT, DYNC2I2, DYNLL1, DYNLRB1, EBP, ECT2, EED, EEF1A1, EEF1B2, EEF1D, EEF1E1, EEF1G, EEF2, EEIG1, EFHD2, EGR1, EID1, EIF1, EIF2S2, EIF3E, EIF3F, EIF3G, EIF3K, EIF4A2, EIF4B, EIF4EBP1, EIF5A, ELAVL1, ELL2, ELMO1, ELOC, EMB, EMC9, EML4, EMP3, ENC1, ENO1, ENTPD1, EOMES, EPB41, EPC1, EPSTI1, ERH, ERICH1, ERN1, ESCO2, ETFB, ETS1, EVL, EXOSC8, EXOSC9, EZH2, EZR, F2R, FAAH2, FAAP20, FABP5, FAM111A, FAM177A1, FAM3C, FANCG, FANCI, FANCL, FAS, FASLG, FAU, FBXO32, FBXO34, FBXO5, FCMR, FCRL3, FDPS, FEN1, FGFBP2, FHIP2A, FIBP, FKBP11, FKBP1A, FKBP4, FLNA, FLOT1, FLT3LG, FN3KRP, FOS, FOSB, FOSL2, FRYL, FTH1, FTL, FUS, FUT8, FXYD2, FXYD5, FYB1, FYN, G3BP2, GABARAPL2, GADD45B, GALNT1, GALNT2, GAPDH, GATA3, GBP2, GBP3, GBP5, GCC2, GCHFR, GEM, GFOD1, GGA2, GGCT, GGH, GIMAP1, GIMAP4, GIMAP7, GINS2, GK, GLIPR1, GLIPR2, GLO1, GLRX3, GLUL, GMNN, GMPS, GNB2, GNG2, GNG5, GNLY, GNPTAB, GOLIM4, GPAA1, GPCPD1, GPR132, GPR137B, GPR18, GPR183, GPR25, GPR65, GPSM3, GRAMD1A, GRB2, GRINA, GRSF1, GSPT1, GSS, GSTO1, GSTP1, GTPBP8, GTSE1, GUSB, GYG1, GYPC, GZMA, GZMB, GZMH, GZMK, GZMM, H1-10, H1-2, H1-3, H1-4, H1-5, H2AC11, H2AC13, H2AC14, H2AC17, H2AC20, H2AJ, H2AX, H2AZ1, H2AZ2, H3-3A, H3-3B, H3C2, H4C3, HADH, HAT1, HAUS1, HAUS4, HAUS8, HAVCR2, HBP1, HDIP1, HDLBP, HECTD1, HELLS, HERC5, HERPUD1, HES4, HINT1, HINT2, HIRIP3, HJURP, HLA-A, HLA-DMA, HLA-DPA1, HLA-DPB1, HLA-DQA1, HLA-DQA2, HLA-DRA, HLA-DRB1, HLA-DRB5, HLA-E, HLA-F, HLA-G, HM13, HMGA1, HMGB1, HMGB2, HMGB3, HMGN1, HMGN2, HMGN3, HMMR, HMOX1, HNRNPA1, HNRNPA2B1, HNRNPA3, HNRNPAB, HNRNPD, HNRNPF, HNRNPL, HNRNPLL, HNRNPR, HNRNPUL1, HOPX, HP1BP3, HPRT1, HSBP1, HSD17B10, HSP90AA1, HSP90AB1, HSPA1A, HSPA1B, HSPA4, HSPA6, HSPA8, HSPB1, HSPD1, HSPE1, HSPH1, HTATSF1, ICMT, ICOS, ID2, ID3, IDH2, IDI1, IDS, IER2, IER3IP1, IER5, IFI16, IFI27L1, IFI27L2, IFI35, IFI44, IFI44L, IFI6, IFITM1, IFITM2, IFITM3, IFNG, IFNGR1, IFRD1, IFT25, IGFBP4, IGFLR1, IKZF2, IKZF3, IL21R, IL2RB, IL2RG, IL32, IL7R, ILF2, ILF3, ILK, IMPDH2, INO80E, INPP5F, INSIG1, IQGAP2, IRAG2, IRF1, IRF2BP2, ISCA1, ISCU, ISG15, ISG20, ITGA4, ITGAE, ITGAL, ITGB1, ITGB1BP1, ITGB2, ITGB3BP, ITGB7, ITM2A, ITM2C, ITPRIP, IVNS1ABP, JAML, JMJD6, JMY, JPT1, JUN, JUNB, KAT6B, KCNA3, KDM5B, KDM6B, KHDRBS1, KIAA0232, KIF11, KIF14, KIF15, KIF20B, KIF22, KIF23, KIF2C, KIFC1, KIR2DL4, KLF2, KLF6, KLRB1, KLRC1, KLRC2, KLRC3, KLRD1, KLRG1, KNL1, KPNA2, KPNB1, KRT86, LAG3, LAGE3, LANCL2, LAP3, LAT, LAYN, LBH, LBR, LCK, LCP1, LCP2, LDHA, LDHB, LEPROTL1, LGALS1, LGALS9, LIG1, LIMD2, LIME1, LIMS1, LITAF, LMCD1, LMF2, LMNA, LMNB1, LMNB2, LPCAT4, LRBA, LRIF1, LRR1, LRRC45, LRRFIP1, LRRN3, LSM2, LSM3, LSM4, LSM5, LSM6, LSM7, LSP1, LTB, LY6E, LY9, LYAR, LYST, MACROH2A1, MAD2L1, MAD2L2, MAFF, MAGOH, MAGOHB, MALT1, MAN2A1, MAP1LC3A, MAP3K8, MARCKSL1, MAST4, MASTL, MAT2B, MATK, MBNL2, MBP, MCL1, MCM10, MCM2, MCM3, MCM4, MCM5, MCM6, MCM7, MCMBP, MCOLN2, MCUB, MCUR1, MDH1, MEA1, MELK, METTL8, MGAT4A, MIB2, MIDN, MIF, MIS18BP1, MKI67, MMP24OS, MND1, MOB4, MPC2, MPG, MRPL11, MRPL13, MRPL17, MRPL18, MRPL34, MRPL37, MRPL51, MRPL52, MRPL57, MRPS11, MRPS16, MRPS21, MRPS34, MSH2, MSH6, MSI2, MT-ATP6, MT-ATP8, MT-CO1, MT-CO2, MT-CO3, MT-CYB, MT-ND1, MT-ND3, MT-ND4, MT-ND4L, MT-ND5, MT-ND6, MT1E, MT1X, MT2A, MTHFD1, MTHFD2, MTSS1, MX1, MX2, MXD1, MXD3, MYADM, MYCBP, MYCBP2, MYH9, MYL6, MYL6B, MYLIP, MYO1E, MYO7A, MZT1, MZT2A, MZT2B, NAA38, NAA50, NAA60, NAB1, NABP1, NABP2, NACA, NAMPT, NAP1L1, NAP1L4, NASP, NBDY, NCAPD2, NCAPD3, NCAPG, NCAPG2, NCAPH, NCAPH2, NCF1, NCOA1, NCOR2, NCR3, NDC80, NDFIP2, NDUFA12, NDUFA2, NDUFA6, NDUFAB1, NDUFAF3, NDUFB11, NDUFB2, NDUFB3, NDUFB6, NDUFS6, NDUFS8, NDUFV2, NEDD9, NEIL3, NELL2, NENF, NEU1, NFATC1, NFATC2, NFATC2IP, NFE2L2, NFKB1, NFKBIA, NFKBIE, NGFR, NGRN, NHP2, NIBAN1, NIN, NINJ1, NINJ2, NKG7, NME1, NME2, NME3, NONO, NOP10, NOP53, NOP56, NOP58, NPM1, NR3C1, NR4A1, NR4A2, NR4A3, NRM, NSD2, NSMCE3, NUCB2, NUCKS1, NUDC, NUDCD2, NUDT1, NUDT21, NUDT4, NUDT5, NUF2, NUP107, NUP50, NUSAP1, NUTF2, OAS1, OAS3, OAZ1, ORAI1, ORC6, ORMDL3, OSTF1, OXA1L, OXNAD1, P2RY8, P4HB, PA2G4, PABPC1, PAFAH1B3, PAG1, PAICS, PAM, PARK7, PARP1, PARP8, PBX4, PBXIP1, PCBD1, PCBP2, PCED1B, PCLAF, PCMT1, PCNA, PCNT, PDAP1, PDCD1, PDCD11, PDCD4, PDCD5, PDCD7, PDE3B, PDE4B, PDE4DIP, PDE7A, PDIA6, PDLIM4, PDLIM7, PEBP1, PECAM1, PELI1, PER1, PERP, PFKFB3, PFKL, PFN1, PGAM1, PGD, PHACTR2, PHF1, PHF19, PHLDA1, PHPT1, PHYKPL, PIGX, PIK3AP1, PIK3IP1, PIK3R1, PIM1, PIM2, PIN1, PITPNC1, PJA2, PKM, PKMYT1, PLAAT3, PLAAT4, PLAC8, PLEK, PLEK2, PLEKHA3, PLEKHF2, PLEKHJ1, PLEKHO1, PLIN2, PLK1, PLK3, PLP2, PLPP1, PLSCR1, PMAIP1, PMM1, PMVK, PNKD, PNN, PNP, PNRC1, POLA2, POLD2, POLD3, POLD4, POLR2E, POLR2G, POLR2H, POLR2J, POLR2K, POLR3K, PON2, POP7, PPA1, PPDPF, PPIA, PPID, PPIF, PPIH, PPM1G, PPM1M, PPP1CA, PPP1CC, PPP1R10, PPP1R14B, PPP1R15A, PPP1R16B, PPP1R18, PPP1R2, PPP1R21, PPP2R5C, PPP4C, PPP4R2, PRC1, PRDM1, PRDX1, PRDX2, PRDX3, PRDX5, PRDX6, PRELID1, PRF1, PRG3, PRIM1, PRIM2, PRKAR1A, PRKAR2A, PRKCH, PRKDC, PRKX, PRPSAP1, PRR13, PRRG4, PSIP1, PSMA1, PSMA2, PSMA3, PSMA4, PSMA5, PSMA6, PSMA7, PSMB2, PSMB3, PSMB4, PSMB6, PSMB8, PSMB9, PSMC3, PSMD1, PSMD14, PSMD8, PSME2, PSMG2, PTBP1, PTGER4, PTMA, PTMS, PTP4A1, PTP4A2, PTPN22, PTPN6, PTPN7, PTPRC, PTPRCAP, PTRHD1, PTTG1, R3HDM4, RAB11FIP1, RAB22A, RAB27A, RAB29, RAB3GAP1, RAB8A, RAB9A, RABAC1, RABEP1, RAC1, RACGAP1, RACK1, RAD21, RAD23A, RAD23B, RAD51, RAD51AP1, RAD51C, RALA, RALGAPA1, RALY, RAN, RANBP1, RANBP2, RARA, RASGEF1B, RASGRP1, RBBP4, RBBP6, RBBP7, RBBP8, RBKS, RBM17, RBMX, RBPJ, RBX1, RCSD1, RDX, RECQL, REEP4, REL, RELB, RESF1, RFC1, RFC2, RFC4, RFC5, RFTN1, RFWD3, RGCC, RGS1, RGS11, RGS16, RGS2, RHBDD2, RHEB, RHOA, RHOB, RHOC, RHOH, RILPL2, RIN3, RMP64, RNASEH2A, RNASEH2B, RNASEH2C, RNASEK, RNASET2, RNF125, RNF149, RNF167, RNF187, RNF19A, RNPS1, RORA, RPA1, RPA2, RPA3, RPL10, RPL10A, RPL11, RPL13, RPL13A, RPL14, RPL17, RPL18, RPL18A, RPL19, RPL21, RPL22, RPL22L1, RPL23A, RPL24, RPL26, RPL26L1, RPL27, RPL27A, RPL28, RPL29, RPL3, RPL30, RPL31, RPL32, RPL34, RPL35, RPL35A, RPL36, RPL36A, RPL36AL, RPL37, RPL37A, RPL38, RPL39, RPL39L, RPL4, RPL41, RPL5, RPL6, RPL7, RPL7A, RPL8, RPL9, RPLP0, RPLP1, RPLP2, RPS10, RPS12, RPS13, RPS14, RPS15, RPS15A, RPS16, RPS18, RPS19, RPS2, RPS20, RPS21, RPS23, RPS24, RPS25, RPS26, RPS27, RPS27A, RPS27L, RPS28, RPS29, RPS3, RPS3A, RPS4X, RPS4Y1, RPS5, RPS6, RPS7, RPS8, RPS9, RPSA, RRM1, RRM2, RRP1B, RSRC1, RTN3, RUNX2, RUNX3, RUVBL2, S100A10, S100A11, S100A4, S100A6, S1PR5, SAC3D1, SACK1D, SAE1, SAFB2, SAMD3, SAMSN1, SARAF, SARNP, SAT1, SATB1, SCAMP2, SCAND1, SCCPDH, SCML4, SDF2L1, SEC11A, SEC11C, SEC14L1, SELENOH, SELENOM, SELPLG, SEMA4A, SERP1, SERPINB1, SERPINB9, SERPINH1, SERTAD1, SERTAD3, SESN3, SET, SF1, SF3A2, SF3B2, SF3B4, SFI1, SFPQ, SGK1, SGO1, SGO2, SH2D1A, SH2D2A, SH3BGRL3, SH3BP1, SH3KBP1, SHCBP1, SHMT1, SHMT2, SIAH2, SIRPG, SIT1, SIVA1, SKA1, SKA2, SKIL, SKP1, SLA, SLA2, SLAMF7, SLBP, SLC16A3, SLC1A4, SLC20A1, SLC25A1, SLC25A11, SLC25A39, SLC25A46, SLC25A5, SLC25A6, SLC2A3, SLC38A1, SLC38A11, SLC43A3, SLC5A3, SMAP2, SMARCB1, SMC1A, SMC2, SMC3, SMC4, SMDT1, SMIM43, SMS, SNAP23, SNAP47, SNRNP25, SNRNP40, SNRNP70, SNRPA, SNRPA1, SNRPB, SNRPC, SNRPD1, SNRPD3, SNRPE, SNRPF, SNRPG, SNX3, SNX9, SOCS1, SOCS3, SOD1, SOD2, SORL1, SOX4, SP100, SPAG5, SPATS2L, SPC25, SPCS1, SPN, SPON2, SQLE, SQSTM1, SRGAP3, SRGN, SRI, SRP14, SRP9, SRRT, SRSF1, SRSF10, SRSF2, SRSF3, SRSF4, SRSF5, SRSF7, SRSF9, SSNA1, SSR2, SSRP1, SSU72, ST13, STAM, STARD3NL, STAT3, STAT4, STAT5A, STAT5B, STIP1, STK17A, STK17B, STK4, STMN1, STOM, STOML2, STT3B, STUB1, STX11, SUMO1, SUMO2, SUMO3, SUPT16H, SUPT3H, SUZ12, SYAP1, SYNE1, SYNE2, SYNGR2, SYT11, SYTL3, TACC3, TAF15, TAF7, TAGAP, TAGLN2, TALDO1, TBC1D2B, TBC1D4, TC2N, TCERG1, TCF19, TCF7, TCP1, TENT5C, TERF1, TERF2IP, TES, TESC, TESPA1, TEX30, TFDP1, TGFB1, TGIF1, THOC3, THRAP3, TIAM1, TIFA, TIGIT, TIMELESS, TIMM10, TIPARP, TIPIN, TK1, TLE3, TLE5, TLK1, TLN1, TLR1, TMBIM1, TMEM106C, TMEM107, TMEM109, TMEM134, TMEM140, TMEM14A, TMEM14C, TMEM160, TMEM179B, TMEM258, TMEM39A, TMEM43, TMEM9, TMPO, TMSB10, TMUB1, TMX1, TNF, TNFAIP3, TNFAIP8, TNFRSF14, TNFRSF18, TNFRSF1B, TNFRSF9, TNFSF10, TNFSF14, TNFSF4, TNFSF9, TNIP3, TOMM20, TOMM5, TOMM7, TOP2A, TOPBP1, TOR3A, TOX, TOX2, TP53INP1, TPGS2, TPI1, TPM3, TPM4, TPRKB, TPST2, TPT1, TPX2, TRA2B, TRAF3IP3, TRAF5, TRAT1, TRIM69, TRMT10C, TRNAU1AP, TROAP, TRPS1, TSC22D1, TSC22D3, TSHZ2, TSPAN14, TSPAN5, TSPO, TSPYL2, TTF2, TTN, TUBA1A, TUBA1B, TUBA1C, TUBA4A, TUBB, TUBB2A, TUBB4B, TUBG1, TWF2, TXN, TXN2, TXNDC11, TXNDC17, TXNIP, TXNL4A, TYMP, TYMS, TYROBP, U2AF1L4, UAP1, UBA2, UBA52, UBB, UBC, UBE2C, UBE2D2, UBE2I, UBE2K, UBE2L6, UBE2N, UBE2S, UBE2T, UBE2V1, UBXN1, UCP2, UFD1, UHRF1, UNC50, UNG, UPP1, UQCC2, UQCR10, UQCRC1, UQCRC2, UQCRH, UQCRQ, USP1, USP11, USP36, VAMP5, VBP1, VCAM1, VDAC1, VDAC3, VIM, VOPP1, VPS29, VPS37B, VRK1, VTI1B, WBP1, WDHD1, WDR1, WDR33, WDR54, WDR76, WDR83OS, WNK1, WSB1, WTAP, XAF1, XBP1, XCL1, XCL2, XPO1, XRCC1, XRCC5, YBX1, YBX3, YEATS4, YIF1B, YPEL3, YPEL5, YWHAE, YWHAH, YWHAQ, YWHAZ, ZBED2, ZBTB38, ZC3H12A, ZC3H7A, ZDHHC12, ZEB1, ZFAND2A, ZFP36, ZFP36L2, ZNF10, ZNF281, ZNF331, ZNF580, ZNF683, ZNHIT3, ZNRF1, ZWILCH, ZWINT
Column: 13293_2024_598_MOESM9_ESM.xlsx-S4_CD8T_celltype_marker_gene-Unnamed_0

Genes (1653): ABHD3, ABLIM1, ACAA2, ACAT2, ACOT7, ACP1, ACP5, ACTB, ACTG1, ACTL6A, ACYP1, ADAM19, ADAM8, ADGRE5, ADGRG1, AFAP1L2, AHI1, AHNAK, AHR, AHSA1, AIF1, AK2, AKAP5, AKIP1, AKIRIN1, AKIRIN2, AKNA, AKR7A2, ALKBH7, ALOX5AP, AMD1, ANAPC11, ANAPC15, ANAPC16, ANKRD37, ANLN, ANP32B, ANP32E, ANTKMT, ANXA1, ANXA2, ANXA5, ANXA6, ANXA7, AOAH, AP1M1, AP2S1, AP3S1, APLP2, APMAP, APOBEC3C, ARAP2, AREG, ARHGAP11A, ARHGAP11B, ARHGAP25, ARID4B, ARID5A, ARL3, ARL4A, ARL6IP1, ARL6IP4, ARL6IP5, ARL6IP6, ARPC1B, ARPC2, ARPC5, ARPC5L, ASF1B, ASPM, ASXL2, ATAD2, ATAD5, ATF3, ATM, ATP1A1, ATP1B3, ATP2B1, ATP5F1C, ATP5IF1, ATP5MC1, ATP5MC2, ATP5MC3, ATP5MF, ATP5MG, ATP5PD, ATP5PF, ATP6V0C, ATP8B4, ATRX, AURKA, AURKB, B3GNT2, B4GALT1, BAG3, BANF1, BANP, BARD1, BATF, BAX, BAZ1B, BBLN, BCAS2, BCAS4, BCAT1, BCL11B, BCL2, BCL2L11, BCL2L12, BCL3, BEX3, BHLHE40, BICDL1, BIN2, BIRC3, BIRC5, BLM, BLOC1S1, BLVRA, BLVRB, BOLA3, BPGM, BRCA1, BRCA2, BST2, BTF3, BTG1, BTG2, BTG3, BUB1, BUB1B, BUB3, C12orf57, C12orf75, C1orf35, C3orf38, CACYBP, CALM2, CALM3, CAMK1, CAPG, CARD16, CARHSP1, CARS1, CASP1, CASP8AP2, CAST, CAV1, CBLB, CBR3, CBX1, CBX3, CBX5, CCDC141, CCDC167, CCDC18, CCDC34, CCDC6, CCL3, CCL3L3, CCL4, CCL4L2, CCL5, CCNA2, CCNB1, CCNB2, CCND2, CCND3, CCNDBP1, CCNH, CCNI, CCR7, CCT4, CCT8, CD151, CD2, CD200R1, CD247, CD27, CD28, CD2BP2, CD320, CD38, CD3D, CD3E, CD3G, CD44, CD48, CD5, CD52, CD55, CD59, CD6, CD63, CD69, CD7, CD70, CD74, CD81, CD82, CD83, CD84, CD8A, CD8B, CDC20, CDC25B, CDC42EP3, CDC42SE1, CDC42SE2, CDC45, CDC6, CDCA2, CDCA3, CDCA4, CDCA5, CDCA7, CDCA8, CDK1, CDK16, CDK17, CDK2, CDK2AP2, CDK4, CDK6, CDKN1A, CDKN2A, CDKN2C, CDKN2D, CDKN3, CDT1, CEMIP2, CENPA, CENPE, CENPF, CENPH, CENPK, CENPL, CENPM, CENPN, CENPP, CENPU, CENPW, CEP152, CEP55, CEP57, CFL1, CFLAR, CGAS, CHAF1A, CHCHD2, CHD1, CHEK1, CHI3L2, CHMP1B, CHMP5, CHORDC1, CHST11, CHST12, CIAO2A, CIMAP1B, CIP2A, CIRBP, CISD2, CITED2, CKAP2, CKAP2L, CKAP5, CKLF, CKS1B, CKS2, CLDND1, CLEC2B, CLEC2D, CLIC1, CLIC3, CLK1, CLN6, CLSPN, CLTA, CMC1, CMC2, CMTM6, CMTM7, CNIH1, CNN2, CNOT6L, CNPY3, CNTRL, COMMD1, COMMD4, COMMD7, COPS3, COPZ1, CORO1A, CORO1B, COTL1, COX17, COX5A, COX6A1, COX6B1, COX6C, COX8A, COXFA4, CPNE7, CREBZF, CREM, CRIP1, CRTAM, CSF1, CSNK1G3, CSNK2B, CSRNP1, CSRP1, CST7, CSTB, CTLA4, CTNNAL1, CTNNB1, CTSB, CTSC, CTSD, CTSW, CUTA, CXCL13, CXCR3, CXCR4, CXCR6, CYB5B, CYC1, CYLD, CYSTM1, CYTH1, DARS1, DAZAP1, DBI, DBN1, DCK, DCPS, DCTN3, DCTPP1, DCXR, DDB2, DDIT3, DDIT4, DDX11, DDX21, DDX24, DDX39A, DDX3X, DDX5, DDX6, DEDD2, DEK, DENND2D, DENND4A, DEPDC1B, DGKZ, DGUOK, DHFR, DHRS4L2, DIAPH3, DLGAP5, DNAJA1, DNAJA4, DNAJB1, DNAJB14, DNAJB4, DNAJB9, DNAJC15, DNAJC4, DNAJC8, DNAJC9, DNM2, DNMT1, DNPH1, DOCK8, DOK2, DPM2, DRAP1, DSN1, DSTN, DTHD1, DTL, DTYMK, DUSP1, DUSP10, DUSP16, DUSP2, DUSP4, DUT, DYNC2I2, DYNLL1, DYNLRB1, EBP, ECT2, EED, EEF1A1, EEF1B2, EEF1D, EEF1E1, EEF1G, EEF2, EEIG1, EFHD2, EGR1, EID1, EIF1, EIF2S2, EIF3E, EIF3F, EIF3G, EIF3K, EIF4A2, EIF4B, EIF4EBP1, EIF5A, ELAVL1, ELL2, ELMO1, ELOC, EMB, EMC9, EML4, EMP3, ENC1, ENO1, ENTPD1, EOMES, EPB41, EPC1, EPSTI1, ERH, ERICH1, ERN1, ESCO2, ETFB, ETS1, EVL, EXOSC8, EXOSC9, EZH2, EZR, F2R, FAAH2, FAAP20, FABP5, FAM111A, FAM177A1, FAM3C, FANCG, FANCI, FANCL, FAS, FASLG, FAU, FBXO32, FBXO34, FBXO5, FCMR, FCRL3, FDPS, FEN1, FGFBP2, FHIP2A, FIBP, FKBP11, FKBP1A, FKBP4, FLNA, FLOT1, FLT3LG, FN3KRP, FOS, FOSB, FOSL2, FRYL, FTH1, FTL, FUS, FUT8, FXYD2, FXYD5, FYB1, FYN, G3BP2, GABARAPL2, GADD45B, GALNT1, GALNT2, GAPDH, GATA3, GBP2, GBP3, GBP5, GCC2, GCHFR, GEM, GFOD1, GGA2, GGCT, GGH, GIMAP1, GIMAP4, GIMAP7, GINS2, GK, GLIPR1, GLIPR2, GLO1, GLRX3, GLUL, GMNN, GMPS, GNB2, GNG2, GNG5, GNLY, GNPTAB, GOLIM4, GPAA1, GPCPD1, GPR132, GPR137B, GPR18, GPR183, GPR25, GPR65, GPSM3, GRAMD1A, GRB2, GRINA, GRSF1, GSPT1, GSS, GSTO1, GSTP1, GTPBP8, GTSE1, GUSB, GYG1, GYPC, GZMA, GZMB, GZMH, GZMK, GZMM, H1-10, H1-2, H1-3, H1-4, H1-5, H2AC11, H2AC13, H2AC14, H2AC17, H2AC20, H2AJ, H2AX, H2AZ1, H2AZ2, H3-3A, H3-3B, H3C2, H4C3, HADH, HAT1, HAUS1, HAUS4, HAUS8, HAVCR2, HBP1, HDIP1, HDLBP, HECTD1, HELLS, HERC5, HERPUD1, HES4, HINT1, HINT2, HIRIP3, HJURP, HLA-A, HLA-DMA, HLA-DPA1, HLA-DPB1, HLA-DQA1, HLA-DQA2, HLA-DRA, HLA-DRB1, HLA-DRB5, HLA-E, HLA-F, HLA-G, HM13, HMGA1, HMGB1, HMGB2, HMGB3, HMGN1, HMGN2, HMGN3, HMMR, HMOX1, HNRNPA1, HNRNPA2B1, HNRNPA3, HNRNPAB, HNRNPD, HNRNPF, HNRNPL, HNRNPLL, HNRNPR, HNRNPUL1, HOPX, HP1BP3, HPRT1, HSBP1, HSD17B10, HSP90AA1, HSP90AB1, HSPA1A, HSPA1B, HSPA4, HSPA6, HSPA8, HSPB1, HSPD1, HSPE1, HSPH1, HTATSF1, ICMT, ICOS, ID2, ID3, IDH2, IDI1, IDS, IER2, IER3IP1, IER5, IFI16, IFI27L1, IFI27L2, IFI35, IFI44, IFI44L, IFI6, IFITM1, IFITM2, IFITM3, IFNG, IFNGR1, IFRD1, IFT25, IGFBP4, IGFLR1, IKZF2, IKZF3, IL21R, IL2RB, IL2RG, IL32, IL7R, ILF2, ILF3, ILK, IMPDH2, INO80E, INPP5F, INSIG1, IQGAP2, IRAG2, IRF1, IRF2BP2, ISCA1, ISCU, ISG15, ISG20, ITGA4, ITGAE, ITGAL, ITGB1, ITGB1BP1, ITGB2, ITGB3BP, ITGB7, ITM2A, ITM2C, ITPRIP, IVNS1ABP, JAML, JMJD6, JMY, JPT1, JUN, JUNB, KAT6B, KCNA3, KDM5B, KDM6B, KHDRBS1, KIAA0232, KIF11, KIF14, KIF15, KIF20B, KIF22, KIF23, KIF2C, KIFC1, KIR2DL4, KLF2, KLF6, KLRB1, KLRC1, KLRC2, KLRC3, KLRD1, KLRG1, KNL1, KPNA2, KPNB1, KRT86, LAG3, LAGE3, LANCL2, LAP3, LAT, LAYN, LBH, LBR, LCK, LCP1, LCP2, LDHA, LDHB, LEPROTL1, LGALS1, LGALS9, LIG1, LIMD2, LIME1, LIMS1, LITAF, LMCD1, LMF2, LMNA, LMNB1, LMNB2, LPCAT4, LRBA, LRIF1, LRR1, LRRC45, LRRFIP1, LRRN3, LSM2, LSM3, LSM4, LSM5, LSM6, LSM7, LSP1, LTB, LY6E, LY9, LYAR, LYST, MACROH2A1, MAD2L1, MAD2L2, MAFF, MAGOH, MAGOHB, MALT1, MAN2A1, MAP1LC3A, MAP3K8, MARCKSL1, MAST4, MASTL, MAT2B, MATK, MBNL2, MBP, MCL1, MCM10, MCM2, MCM3, MCM4, MCM5, MCM6, MCM7, MCMBP, MCOLN2, MCUB, MCUR1, MDH1, MEA1, MELK, METTL8, MGAT4A, MIB2, MIDN, MIF, MIS18BP1, MKI67, MMP24OS, MND1, MOB4, MPC2, MPG, MRPL11, MRPL13, MRPL17, MRPL18, MRPL34, MRPL37, MRPL51, MRPL52, MRPL57, MRPS11, MRPS16, MRPS21, MRPS34, MSH2, MSH6, MSI2, MT-ATP6, MT-ATP8, MT-CO1, MT-CO2, MT-CO3, MT-CYB, MT-ND1, MT-ND3, MT-ND4, MT-ND4L, MT-ND5, MT-ND6, MT1E, MT1X, MT2A, MTHFD1, MTHFD2, MTSS1, MX1, MX2, MXD1, MXD3, MYADM, MYCBP, MYCBP2, MYH9, MYL6, MYL6B, MYLIP, MYO1E, MYO7A, MZT1, MZT2A, MZT2B, NAA38, NAA50, NAA60, NAB1, NABP1, NABP2, NACA, NAMPT, NAP1L1, NAP1L4, NASP, NBDY, NCAPD2, NCAPD3, NCAPG, NCAPG2, NCAPH, NCAPH2, NCF1, NCOA1, NCOR2, NCR3, NDC80, NDFIP2, NDUFA12, NDUFA2, NDUFA6, NDUFAB1, NDUFAF3, NDUFB11, NDUFB2, NDUFB3, NDUFB6, NDUFS6, NDUFS8, NDUFV2, NEDD9, NEIL3, NELL2, NENF, NEU1, NFATC1, NFATC2, NFATC2IP, NFE2L2, NFKB1, NFKBIA, NFKBIE, NGRN, NHP2, NIBAN1, NIN, NINJ1, NINJ2, NKG7, NME1, NME2, NME3, NONO, NOP10, NOP53, NOP56, NOP58, NPM1, NR3C1, NR4A1, NR4A2, NR4A3, NRM, NSD2, NSMCE3, NUCB2, NUCKS1, NUDC, NUDCD2, NUDT1, NUDT21, NUDT4, NUDT5, NUF2, NUP107, NUP50, NUSAP1, NUTF2, OAS1, OAS3, OAZ1, ORAI1, ORC6, ORMDL3, OSTF1, OXA1L, OXNAD1, P2RY8, P4HB, PA2G4, PABPC1, PAFAH1B3, PAG1, PAICS, PAM, PARK7, PARP1, PARP8, PBX4, PBXIP1, PCBD1, PCBP2, PCED1B, PCLAF, PCMT1, PCNA, PCNT, PDAP1, PDCD1, PDCD4, PDCD5, PDCD7, PDE3B, PDE4B, PDE4DIP, PDE7A, PDIA6, PDLIM4, PDLIM7, PEBP1, PECAM1, PELI1, PER1, PERP, PFKFB3, PFKL, PFN1, PGAM1, PGD, PHACTR2, PHF1, PHF19, PHLDA1, PHPT1, PHYKPL, PIGX, PIK3AP1, PIK3IP1, PIK3R1, PIM1, PIM2, PIN1, PITPNC1, PJA2, PKM, PKMYT1, PLAAT3, PLAAT4, PLAC8, PLEK, PLEKHA3, PLEKHF2, PLEKHJ1, PLEKHO1, PLIN2, PLK1, PLK3, PLP2, PLPP1, PLSCR1, PMAIP1, PMM1, PMVK, PNKD, PNN, PNP, PNRC1, POLA2, POLD2, POLD3, POLD4, POLR2E, POLR2G, POLR2H, POLR2J, POLR2K, POLR3K, PON2, POP7, PPA1, PPDPF, PPIA, PPID, PPIF, PPIH, PPM1G, PPM1M, PPP1CA, PPP1CC, PPP1R10, PPP1R14B, PPP1R15A, PPP1R16B, PPP1R18, PPP1R2, PPP2R5C, PPP4C, PPP4R2, PRC1, PRDM1, PRDX1, PRDX2, PRDX3, PRDX5, PRDX6, PRELID1, PRF1, PRIM1, PRIM2, PRKAR1A, PRKAR2A, PRKCH, PRKDC, PRKX, PRPSAP1, PRR13, PRRG4, PSIP1, PSMA1, PSMA2, PSMA3, PSMA4, PSMA5, PSMA6, PSMA7, PSMB2, PSMB3, PSMB4, PSMB6, PSMB8, PSMB9, PSMC3, PSMD1, PSMD14, PSMD8, PSME2, PSMG2, PTBP1, PTGER4, PTMA, PTMS, PTP4A1, PTP4A2, PTPN22, PTPN6, PTPN7, PTPRC, PTPRCAP, PTRHD1, PTTG1, R3HDM4, RAB11FIP1, RAB22A, RAB27A, RAB29, RAB3GAP1, RAB8A, RAB9A, RABAC1, RABEP1, RAC1, RACGAP1, RACK1, RAD21, RAD23A, RAD23B, RAD51, RAD51AP1, RAD51C, RALA, RALGAPA1, RALY, RAN, RANBP1, RANBP2, RARA, RASGEF1B, RASGRP1, RBBP4, RBBP6, RBBP7, RBBP8, RBKS, RBM17, RBMX, RBPJ, RBX1, RCSD1, RDX, RECQL, REEP4, REL, RELB, RESF1, RFC1, RFC2, RFC4, RFC5, RFTN1, RFWD3, RGCC, RGS1, RGS16, RGS2, RHBDD2, RHEB, RHOA, RHOB, RHOC, RHOH, RILPL2, RIN3, RMP64, RNASEH2A, RNASEH2B, RNASEH2C, RNASEK, RNASET2, RNF125, RNF149, RNF167, RNF187, RNF19A, RNPS1, RORA, RPA1, RPA2, RPA3, RPL10, RPL10A, RPL11, RPL13, RPL13A, RPL14, RPL17, RPL18, RPL18A, RPL19, RPL21, RPL22, RPL22L1, RPL23A, RPL24, RPL26, RPL26L1, RPL27, RPL27A, RPL28, RPL29, RPL3, RPL30, RPL31, RPL32, RPL34, RPL35, RPL35A, RPL36, RPL36A, RPL36AL, RPL37, RPL37A, RPL38, RPL39, RPL39L, RPL4, RPL41, RPL5, RPL6, RPL7, RPL7A, RPL8, RPL9, RPLP0, RPLP1, RPLP2, RPS10, RPS12, RPS13, RPS14, RPS15, RPS15A, RPS16, RPS18, RPS19, RPS2, RPS20, RPS21, RPS23, RPS24, RPS25, RPS26, RPS27, RPS27A, RPS27L, RPS28, RPS29, RPS3, RPS3A, RPS4X, RPS4Y1, RPS5, RPS6, RPS7, RPS8, RPS9, RPSA, RRM1, RRM2, RRP1B, RSRC1, RTN3, RUNX2, RUNX3, RUVBL2, S100A10, S100A11, S100A4, S100A6, S1PR5, SAC3D1, SACK1D, SAE1, SAFB2, SAMD3, SAMSN1, SARAF, SARNP, SAT1, SATB1, SCAMP2, SCAND1, SCCPDH, SCML4, SDF2L1, SEC11A, SEC11C, SEC14L1, SELENOH, SELENOM, SELPLG, SEMA4A, SERP1, SERPINB1, SERPINB9, SERPINH1, SERTAD1, SERTAD3, SESN3, SET, SF1, SF3A2, SF3B2, SF3B4, SFI1, SFPQ, SGK1, SGO1, SGO2, SH2D1A, SH2D2A, SH3BGRL3, SH3BP1, SH3KBP1, SHCBP1, SHMT1, SHMT2, SIAH2, SIRPG, SIT1, SIVA1, SKA1, SKA2, SKIL, SKP1, SLA, SLA2, SLAMF7, SLBP, SLC16A3, SLC1A4, SLC20A1, SLC25A1, SLC25A11, SLC25A39, SLC25A46, SLC25A5, SLC25A6, SLC2A3, SLC38A1, SLC43A3, SLC5A3, SMAP2, SMARCB1, SMC1A, SMC2, SMC3, SMC4, SMDT1, SMIM43, SMS, SNAP23, SNAP47, SNRNP25, SNRNP40, SNRNP70, SNRPA, SNRPA1, SNRPB, SNRPC, SNRPD1, SNRPD3, SNRPE, SNRPF, SNRPG, SNX3, SNX9, SOCS1, SOCS3, SOD1, SOD2, SORL1, SOX4, SP100, SPAG5, SPATS2L, SPC25, SPCS1, SPN, SPON2, SQLE, SQSTM1, SRGAP3, SRGN, SRI, SRP14, SRP9, SRRT, SRSF1, SRSF10, SRSF2, SRSF3, SRSF4, SRSF5, SRSF7, SRSF9, SSNA1, SSR2, SSRP1, SSU72, ST13, STAM, STARD3NL, STAT3, STAT4, STAT5A, STAT5B, STIP1, STK17A, STK17B, STK4, STMN1, STOM, STOML2, STT3B, STUB1, STX11, SUMO1, SUMO2, SUMO3, SUPT16H, SUPT3H, SUZ12, SYAP1, SYNE1, SYNE2, SYNGR2, SYT11, SYTL3, TACC3, TAF15, TAF7, TAGAP, TAGLN2, TALDO1, TBC1D2B, TBC1D4, TC2N, TCERG1, TCF19, TCF7, TCP1, TENT5C, TERF1, TERF2IP, TES, TESC, TESPA1, TEX30, TFDP1, TGFB1, TGIF1, THOC3, THRAP3, TIAM1, TIFA, TIGIT, TIMELESS, TIMM10, TIPARP, TIPIN, TK1, TLE3, TLE5, TLK1, TLN1, TMBIM1, TMEM106C, TMEM107, TMEM109, TMEM134, TMEM140, TMEM14A, TMEM14C, TMEM160, TMEM179B, TMEM258, TMEM39A, TMEM43, TMEM9, TMPO, TMSB10, TMUB1, TMX1, TNF, TNFAIP3, TNFAIP8, TNFRSF14, TNFRSF18, TNFRSF1B, TNFRSF9, TNFSF10, TNFSF14, TNFSF4, TNFSF9, TNIP3, TOMM20, TOMM5, TOMM7, TOP2A, TOPBP1, TOR3A, TOX, TOX2, TP53INP1, TPGS2, TPI1, TPM3, TPM4, TPRKB, TPST2, TPT1, TPX2, TRA2B, TRAF3IP3, TRAF5, TRAT1, TRIM69, TRMT10C, TRNAU1AP, TROAP, TRPS1, TSC22D1, TSC22D3, TSHZ2, TSPAN14, TSPAN5, TSPO, TSPYL2, TTF2, TTN, TUBA1A, TUBA1B, TUBA1C, TUBA4A, TUBB, TUBB2A, TUBB4B, TUBG1, TWF2, TXN, TXN2, TXNDC11, TXNDC17, TXNIP, TXNL4A, TYMP, TYMS, TYROBP, U2AF1L4, UAP1, UBA2, UBA52, UBB, UBC, UBE2C, UBE2D2, UBE2I, UBE2L6, UBE2N, UBE2S, UBE2T, UBE2V1, UBXN1, UCP2, UFD1, UHRF1, UNC50, UNG, UPP1, UQCC2, UQCR10, UQCRC1, UQCRC2, UQCRH, UQCRQ, USP1, USP11, USP36, VAMP5, VBP1, VCAM1, VDAC1, VDAC3, VIM, VOPP1, VPS29, VPS37B, VRK1, VTI1B, WBP1, WDHD1, WDR1, WDR33, WDR54, WDR76, WDR83OS, WNK1, WSB1, WTAP, XAF1, XBP1, XCL1, XCL2, XPO1, XRCC1, XRCC5, YBX1, YBX3, YEATS4, YIF1B, YPEL3, YPEL5, YWHAE, YWHAH, YWHAQ, YWHAZ, ZBED2, ZBTB38, ZC3H12A, ZC3H7A, ZDHHC12, ZEB1, ZFAND2A, ZFP36, ZFP36L2, ZNF10, ZNF281, ZNF331, ZNF580, ZNF683, ZNHIT3, ZNRF1, ZWILCH, ZWINT
Column: 13293_2024_598_MOESM9_ESM.xlsx-S4_CD8T_celltype_marker_gene-gene

Genes (10): ACTN1, CCR7, FOXO1, FOXP1, IL7R, KLF2, KLF3, LEF1, SELL, TCF7
Column: 13293_2024_598_MOESM9_ESM.xlsx-S5_CD8_pathways_genes-Naïve

Genes (40): BATF, CD300A, CD38, CD44, CD69, CX3CR1, EOMES, FAS, FASLG, FCGR3A, FGFBP2, FOS, FOSB, HOPX, ID2, ID3, IRF4, JUN, JUNB, JUND, KLRB1, KLRD1, KLRF1, KLRG1, KLRK1, NKG7, NR4A1, NR4A2, NR4A3, PBX3, PRDM1, RUNX3, STAT1, STAT2, STAT4, STAT5A, STAT6, TBX21, ZEB2, ZNF683
Column: 13293_2024_598_MOESM9_ESM.xlsx-S5_CD8_pathways_genes-Activation_Effector_function

Genes (14): BTLA, CD160, CD244, CTLA4, ENTPD1, HAVCR2, LAG3, LAIR1, LAYN, LILRB1, PDCD1, TIGIT, TOX, VSIR
Column: 13293_2024_598_MOESM9_ESM.xlsx-S5_CD8_pathways_genes-Exhaustion

Genes (56): BATF, CALM1, CALM2, CALM3, CAST, CD247, CD3D, CD3E, CD3G, CSK, DOK1, DOK2, DUSP1, DUSP10, DUSP2, DUSP4, DUSP5, FOS, FOSB, FOSL1, FOSL2, FYN, IRF4, JUN, JUNB, JUND, LAT, LCK, NFATC1, NFATC2, NFATC3, NFATC4, NR4A1, NR4A2, NR4A3, PAG1, PLCG1, PLCG2, PLEK, PPP3CA, PPP3CC, PTPN11, PTPN2, PTPN22, PTPN4, PTPN6, PTPN7, PTPRC, PTPRCAP, S100A10, S100A11, S100A13, S100A4, S100A6, SH2D2A, ZAP70
Column: 13293_2024_598_MOESM9_ESM.xlsx-S5_CD8_pathways_genes-TCR_Signaling

Genes (22): CAPN2, CST3, CST7, CSTB, CTSA, CTSB, CTSC, CTSD, CTSW, GNLY, GZMA, GZMB, GZMH, GZMK, IFNG, LAMP1, LAMP3, PRF1, SERPINB1, SERPINB6, SERPINB9, TNF
Column: 13293_2024_598_MOESM9_ESM.xlsx-S5_CD8_pathways_genes-Cytotoxicity

Genes (14): ADAM10, ADAM8, CD70, CSF1, IL10RA, IL16, IL17RA, IL18RAP, IL21R, IL2RB, IL2RG, IL32, IL9R, METRNL
Column: 13293_2024_598_MOESM9_ESM.xlsx-S5_CD8_pathways_genes-Cytokine_Cytokine_receptor

Genes (16): CCL3, CCL4, CCL4L1, CCL4L2, CCL5, CCR4, CCR5, CCR7, CXCL13, CXCL8, CXCR3, CXCR4, CXCR5, CXCR6, XCL1, XCL2
Column: 13293_2024_598_MOESM9_ESM.xlsx-S5_CD8_pathways_genes-Chemokine_Chemokine_receptor

Genes (5): IFNA1, IFNAR1, KLRK1, SESN2, TAB1
Column: 13293_2024_598_MOESM9_ESM.xlsx-S5_CD8_pathways_genes-Senescence

Paper: PMC10941500 (part 1 of 5)
